Gene lists read by software from the paper's tables and supplementary files (Rummagene). Names were converted to human gene symbols, whatever the organism studied; row order is not kept.

Genes (10): TET2, KIR2DL4, MET, BCL2, CDKN2A, CDKN2B, PTEN, CTNNB1, MFHAS1, CREBBP
Column: Table_1.XLSX-Supplementary_Table_1-Lymphoma-related_64_Gene_Panel
Caption: Company, Guangzhou, China. All genes were related to lymphoma pathogenesis and possible targeted therapy (**Supplementary Table 1**)  Click here for additional data file

Genes (8): FAS, DDX3X, KIT, STAT3, BCL6, RHOA, FYN, BRAF
Column: Table_1.XLSX-Supplementary_Table_1-Unnamed_1
Caption: Company, Guangzhou, China. All genes were related to lymphoma pathogenesis and possible targeted therapy (**Supplementary Table 1**)  Click here for additional data file

Genes (8): CCND1, DNMT3A, KMT2D, TP53, MYD88, PDGFRA, SOCS1, ATG5
Column: Table_1.XLSX-Supplementary_Table_1-Unnamed_2
Caption: Company, Guangzhou, China. All genes were related to lymphoma pathogenesis and possible targeted therapy (**Supplementary Table 1**)  Click here for additional data file

Genes (9): TNFAIP3, MYC, B2M, TCF3, FOXO1, DNMT3B, ID3, CIITA, NOTCH1
Column: Table_1.XLSX-Supplementary_Table_1-Unnamed_3
Caption: Company, Guangzhou, China. All genes were related to lymphoma pathogenesis and possible targeted therapy (**Supplementary Table 1**)  Click here for additional data file

Genes (8): CXCR4, FOXO3, EP300, KIR3DL2, TNFRSF14, NOTCH2, KRAS, CARD11
Column: Table_1.XLSX-Supplementary_Table_1-Unnamed_4
Caption: Company, Guangzhou, China. All genes were related to lymphoma pathogenesis and possible targeted therapy (**Supplementary Table 1**)  Click here for additional data file

Genes (9): EZH2, IGH, IRF4, XPO1, NRAS, CD58, CD79A, MEF2B, SPI1
Column: Table_1.XLSX-Supplementary_Table_1-Unnamed_5
Caption: Company, Guangzhou, China. All genes were related to lymphoma pathogenesis and possible targeted therapy (**Supplementary Table 1**)  Click here for additional data file

Genes (9): CD79B, GNA13, DENND2B, PRDM1, ALK, PIM1, ITPKB, IDH2, BCOR
Column: Table_1.XLSX-Supplementary_Table_1-Unnamed_6
Caption: Company, Guangzhou, China. All genes were related to lymphoma pathogenesis and possible targeted therapy (**Supplementary Table 1**)  Click here for additional data file

Genes (32): B2M, EZH2, KIR3DL2, ID3, NOTCH1, TET2, MFHAS1, FOXO1, BCL2, TP53, TNFAIP3, PIM1, CARD11, CCND1, EP300, DDX3X, CREBBP, PRDM1, MEF2B, GNA13, SOCS1, CD79B, KMT2D, CIITA, RHOA, FAS, MYC, ITPKB, NOTCH2, BCL6, MYD88, STAT6
Column: Table_1.XLSX-Supplementary_Table_3-Identification_of_gene_mutations_among_EBV_-_DLBCL_patients
Caption: Company, Guangzhou, China. All genes were related to lymphoma pathogenesis and possible targeted therapy (**Supplementary Table 1**)  Click here for additional data file

Genes (21): KIR3DL2, TET2, TP53, EP300, ID3, FOXO1, PIM1, GNA13, BCL6, KMT2D, PRDM1, CD79B, DDX3X, MYC, FAS, MYD88, CARD11, RHOA, NOTCH1, MEF2B, B2M
Column: Table_1.XLSX-Supplementary_Table_4-Unnamed_2
Caption: Company, Guangzhou, China. All genes were related to lymphoma pathogenesis and possible targeted therapy (**Supplementary Table 1**)  Click here for additional data file

Genes (8): FOXO1, PIM1, CD79B, RHOA, MEF2B, MYC, MYD88, ID3
Column: Table_1.XLSX-Supplementary_Table_5-Analysis_of_Gene_Mutation_Status_with_Prognostic_Indicators
Caption: Company, Guangzhou, China. All genes were related to lymphoma pathogenesis and possible targeted therapy (**Supplementary Table 1**)  Click here for additional data file

Genes (15): TNFAIP3, CARD11, FOXO1, SOCS1, KMT2D, BCL2, MYC, PIM1, EP300, CD58, GNA13, STAT3, CREBBP, MYD88, EZH2
Column: Table_1.XLSX-Supplementary_Table_7-Genes_mutation_with_potential_targeted_therapy
Caption: Company, Guangzhou, China. All genes were related to lymphoma pathogenesis and possible targeted therapy (**Supplementary Table 1**)  Click here for additional data file

Paper: PMC6669985
